Paper: PMC3558309
Source: Rummagene, which extracts columns of genes from supplementary tables. Genes are given as human symbols even where the study used another organism, and not in the table's order.

Column: ijn-8-393.nxml--Formula; ijn-8-393.nxml--Formulation; ijn-8-393.pdf-4-Unnamed_1
Caption: significantly longer than that from control solution (0.585 ± 0.06 hours) (P < 0.05) (**Table 3**)  Kinetic analysis of release of rivastigmine from different liposome formulationsF1F2F3F4F5F6F7Control solution
Genes (5): ATP5PF, F2, F3, F5, F7
